Paper: PMC12503890
Source: Rummagene, which extracts columns of genes from supplementary tables. Genes are given as human symbols even where the study used another organism, and not in the table's order.

Column: Supplementary_material-Suppl.4-s4.xlsx-x2Up_Q-0_05以下_Welch_s_T-test-Unnamed_3; Supplementary_material-Suppl.4-s4.xlsx-x2Up_Q-0_05以下_Welch_s_T-test-Unnamed_8
Genes (37): AEBP1, ASPN, C7, CAPG, CCDC80, CCL19, CCL2, COL16A1, COL1A2, COL3A1, COL5A1, DACT1, DCN, DPT, EFEMP1, EGR2, FAP, FBLN1, FBLN2, FMOD, GALNT16, GEM, GGT5, HSPA6, IL7R, ISLR, LGALS3, MGP, MRC2, PAPLN, PTGDS, SOD3, SPINT2, THBS2, TIMP1, TREM2, VCAN
